Source: Rummagene, which extracts columns of genes from supplementary tables. Genes are given as human symbols even where the study used another organism, and not in the table's order.

Genes (8): CD14, CD163, CD28, CD4, CD80, IFNG, IL10, TNF
Column: 41598_2022_Article_19295.nxml--Specificity
Caption: All primary antibodies are listed in Table **1**  Monoclonal antibodies used for flow cytometry, cell culture, and cytokine detectionCD3CD4CD28CD14CD14aCD80CD163MHCIIIFNGTNFIL10IL10b

Paper: PMC9445052
